Paper: PMC11324738
Source: Rummagene, which extracts columns of genes from supplementary tables. Genes are given as human symbols even where the study used another organism, and not in the table's order.

Column: 41419_2024_6978_MOESM4_ESM.pdf-19-SYMBOL
Genes (55): YTHDF2 MRPS23 LUC7L2 IGF2BP2 MRPS2 NFS1 TBL2 MRPS18B CIAO2B RTCB LAS1L TNPO3 RPL36 EXOSC1 TCAF1 TAF6L GTF3C5 ROBO1 BZW2 TEX264 AFG3L2 FIS1 DCAF1 TELO2 SAMHD1 GMPPB SNX5 DOP1B SEC23IP MAGED1 USP16 AUP1 COPG1 HBS1L ARIH1 SRPRB CHTOP MRPS18C COX11 NOP16 UFC1 PPIL1 PAXBP1 PTRH2 CEPT1 STRAP GTF3C3 NUBP2 RAP2C FHOD1 LSM4 MRPS16 PRRC2C PRKAB1 AK6

Column: 41419_2024_6978_MOESM4_ESM.pdf-20-NOSIP
Genes (55): DRG1 MAGED2 AP3M1 USP24 HIGD1A GTF3C4 PSMD13 RUVBL1 CPSF3 ITM2B ANGEL1 EXOC7 MCTS1 DDX52 PRPF19 ZC3H4 DNAJC16 RTRAF RUVBL2 AKAP11 LEMD3 MRPS7 NISCH NOB1 ACOT9 ABT1 DICER1 TAOK2 TPX2 MRPS17 NIP7 G3BP2 WDR3 SLC5A6 DIMT1 SLC7A11 FARSA MAN1B1 SRRM2 RAB21 AKAP8L DIS3 PPP6R1 NOP58 PHF8 AMFR FNDC3A MRPS28 ZBTB21 VPS4A RCE1 TMCO1 DNPEP AAR2 SSR3

Column: 41419_2024_6978_MOESM4_ESM.pdf-21-VPS28
Genes (55): STOML2 PFDN2 RBM27 TRMT112 BAZ1B FAM8A1 RRBP1 ABCF2 MRPL15 ADAMTS1 HDAC6 EIF2B4 BCCIP PUF60 ATXN10 DHCR7 DNAJB11 SLC25A13 ZC3H7B CPSF2 DNAJB4 DDX20 SLC25A10 VAPA PEF1 HERC5 GGT7 PISD GPN3 RCC2 UQCR10 XPO7 SRP68 ABRACL DDX41 ORC3 COPG2 CNIH4 HACD3 NDUFAF4 C19orf25 NCDN ARMCX3 CHPF2 ATP6V1H ZNF629 B4GALT7 NDUFA13 MAT2B SEC63 IPO11 LARS1 FTSJ1 SUN2 TFIP11

Column: 41419_2024_6978_MOESM4_ESM.pdf-22-IGF2BP1
Genes (54): DCAF16 ARL8B NHP2 MRPL17 LANCL2 MRPL16 NKIRAS2 BCLAF1 ZCCHC3 POLR3B CLN6 EXOSC5 DDX21 ITM2C LYAR DROSHA AGPAT4 EXOC1 ATAD3A SMC4 FAM120A MDN1 RBM28 GNL3L EXD2 BIRC6 UGGT1 APOBEC3C MRPL39 SMPD4 BAZ1A GAR1 AAAS DNAJB12 BABAM2 ELOVL5 RTN4 TECR TOMM22 IARS2 RBM22 PPAN HELLS RIC8A PXMP2 EIF2B3 SPATS2L PDS5B EXOSC3 TEX10 FARSB DDX18 LUC7L FANCI

Column: 41419_2024_6978_MOESM4_ESM.pdf-23-DCP1A
Genes (55): SLC25A19 PATZ1 EXOSC4 RAB18 TMX1 MOV10 SLC25A22 WDR26 TM9SF3 PREB TMEM165 CWC22 TFB2M NOP10 SFXN1 DHX36 DDX31 MCCC2 SPNS1 CACYBP XPO5 TMX4 RPF2 SLC38A1 UPF2 ZNF768 DCTPP1 SARS2 SEC61A2 APMAP HEATR1 REEP4 MRPL47 YTHDC2 TSPYL2 SLC6A15 MRPL44 NT5DC2 ASCC2 ACBD3 LRRC40 C8orf33 NOL6 FN3KRP BOLA2 POMK ANAPC1 ECT2 GOLPH3 MRM3 EPB41L5 UNC45A WDR6 PIGU ESF1

Column: 41419_2024_6978_MOESM4_ESM.pdf-24-TSPYL1
Genes (52): XRN2 MAGT1 WDR11 WDR18 ELOVL1 UBE2O TMEM59 FUCA2 NOC4L RIOK2 UCK2 DDX24 KIFC1 GTPBP4 FANCD2 WDR33 DERL1 MRPS26 AFG2B LMF2 LNPK ILKAP MRPL37 THUMPD3 HDHD5 DDX23 LSM14B RNF126 NAT10 SKIC8 RBM4 MKRN2 POLDIP3 TRIM4 GNB1L ITPA TUBB6 TMED9 GNL3 DDX47 YTHDF1 FTO TARS2 OSBPL8 MRPL4 PTDSS2 C1orf35 UPF3B CLPB DPY30 NUP85 RACGAP1

Column: 41419_2024_6978_MOESM4_ESM.pdf-25-LRRC1
Genes (55): PELO XPO6 POP1 NCAPG RBM15 NTPCR CHP1 ALG1 NUDT16L1 PRMT1 TCF25 CCT7 CDC5L TSNAX PIGS PSMD1 SRPK1 EBNA1BP2 ESYT1 PIP5K1A ERBIN ERP44 MYBBP1A RBM42 RNF5 DCUN1D5 DNAJC7 KIF2C CHLSN DIDO1 ELAC2 SEC62 TSG101 PDCD2L VKORC1 TUBA1C HNRNPAB HSD17B10 CMSS1 YME1L1 MMS19 PHB2 SMAD5 YIPF4 DDX50 MCMBP PARK7 TM9SF2 GRWD1 NAP1L4 TEFM ATXN2 MICU1 NPAS1 INPP5K

Column: 41419_2024_6978_MOESM4_ESM.pdf-26-PPP1R10
Genes (55): ISOC2 LTV1 PIGT PYCR2 PTCD3 ZFR PGAM5 ZNF512 CCDC47 DOCK7 TONSL NAF1 NUS1 ZC3HAV1L LENG8 FAM241B NSUN5 DAZAP1 QKI MSI2 CLPTM1L COQ8B NSUN4 IPO9 AP2M1 EDC3 CERS2 DYNLL2 SGF29 DNAJC1 GPRASP2 TOE1 EXOC2 OTULIN FKBP10 SLC35E1 ATP5MK LRRC59 ISOC1 ERGIC1 DNAJA3 TMX3 MRPS24 COG3 DDX27 EXOC4 VMP1 TMA16 FAF2 NMD3 NCLN RBM14 THAP11 FUBP3 SAAL1

Column: 41419_2024_6978_MOESM4_ESM.pdf-27-YIPF5
Genes (55): PDCD6IP CKAP2 ZC3H15 TAF15 DHX38 USP9X HNRNPLL GLMN DNAJC9 SLC39A7 GBF1 TFB1M GCDH HDAC2 NUP133 USP33 FAR1 PRPF31 GCN1 RNF138 HSPH1 ARHGEF2 KHSRP MRPS27 GTSF1 GLMP GEMIN6 LPGAT1 DLG3 HASPIN NCSTN USP7 UPF1 BRI3BP EXT2 MRPS31 THEM6 ATXN2L CNOT9 SMARCC1 DDX1 H1-10 NUP205 TNPO1 DGCR8 COG1 TMEM131 MAIP1 AKAP1 LARP4B GLG1 DDX17 H2AC6 GTF2H4 GTF3C2

Column: 41419_2024_6978_MOESM4_ESM.pdf-28-IPO4
Genes (55): SMARCC2 NOA1 FBXO22 TBC1D15 THOC2 BRIX1 RPP25L ASCC3 CIP2A NEK7 DDX55 PARP16 TXNDC5 LPCAT1 CMAS METTL13 COQ8A EXOC6 AFG2A STT3B CDKN2A POMGNT2 GPX8 DDX51 PIGO CERS5 KCTD6 PJA1 FITM2 ANKRD52 ARHGEF40 ABCF1 UBAC2 GHDC DDX54 SLC30A7 DYNC2H1 CISD2 FLAD1 NKAP SRBD1 CPSF7 ABHD12 TSLIG3A DIPK2A PAF1 HSD17B11 NUP210 RDH13 CNNM3 SERBP1 KRI1 URGCP GEMIN5 ATAD1

Column: 41419_2024_6978_MOESM4_ESM.pdf-29-INTS1
Genes (54): FTSJ3 ALYREF PHF6 NDUFA11 IQGAP3 RPTOR CMTR1 PNPLA6 HEATR3 DNAAF5 TRMT1L TRMT2A PATL1 KTN1 MTDH KIF18B RIOX2 TRAPPC5 HUWE1 NOP9 CARM1 WDR75 MRPL21 ZC3H18 VRK2 RHOT1 GPAT4 STK11IP DNAJC10 MON2 VN1R5 XRN1 UBE2Q1 RETREG3 CHERP RHOT2 PLD3 DHX37 NUP93 MRPL41 PIP4P1 NCAPG2 CAND1 MRPL10 ZC3HAV1 PELP1 FMNL3 CCAR1 NUFIP2 ZNF598 PBRM1 DHDDS ANKHD1 RBBP6

Column: 41419_2024_6978_MOESM4_ESM.pdf-30-PHF5A
Genes (54): RAB11FIP2 RINT1 TUBA1A PARS2 ARMC6 USP34 TBC1D9B ATL3 ACAD11 MMS22L LARP1 RHBDD2 TTC27 BRAT1 IQSEC1 THADA SLC27A4 NCAPH2 RPL7L1 HEATR6 MTHFD1L CNNM4 CDC73 HSDL2 ALKBH5 NFXL1 FASTKD5 PDE12 TRMT10C SND1 MEPCE DHX30 LAMTOR1 INTS3 RSBN1L FIP1L1 GIGYF2 DHX57 MRPL54 COX15 HS2ST1 TMT1B PRPF8 PDXDC1 LARP1B LARP4 LRIG3 GLT8D1 SKIC3 RPL22L1 SFXN4 QSOX2 WDR82 DHRS7B

Column: 41419_2024_6978_MOESM4_ESM.pdf-31-FAM91A1
Genes (51): AMOT EARS2 H2AC20 NOM1 TIMM50 TMEM177 DOP1A GNAS HP1BP3 CPSF6 PDS5A CDKAL1 AARS2 HSD17B12 GPATCH4 PRPF38B IBA57 RIF1 NUP188 ECPAS TSR1 H2BC21 RBM26 ODR4 ZNF318 RSBN1 ABHD17B RRP12 H2BC18 MAP7D1 NDUFA5 NDUFA9 SMU1 AGK MICOS13 ZMYM4 COQ5 NOMO2 SAMD4B ATAD3B FNDC3B ALG10 WLS NOL9 WDR45B IMMT GLYR1 RABL3 PPP6R3 RARS2 TMEM201

Column: 41419_2024_6978_MOESM4_ESM.pdf-32-SRSF7
Genes (55): ELOB SF1 PCBP2 ELOC TRIP13 SF3B4 SEC23B WDR43 PCBP1 SF3B3 PSMD6 PTGES3 SART3 TARBP2 UBE3C SKIC2 TOMM20 NCAPH POLD3 LRRC41 COG2 NONO OASL TRAM1 ELAVL1 PDK3 KIF22 NCAPD2 RCN1 OXA1L EXOSC7 CSRP2 ATP6AP1 PWP2 MORF4L2 PDIA6 MRPL23 LBR RRS1 SLC39A14 CHD4 TAF1C RAB39A DHCR24 MED1 EFTUD2 KPNB1 MLF2 SEC23A SLC1A5 DDB1 KIF14 ARL6IP1 RBBP7 KARS1

Column: 41419_2024_6978_MOESM4_ESM.pdf-33-PPP2R5D
Genes (55): ILK HLTF ATM ITPR2 MELK MRPL49 RRP1B DSC3 CAPRIN1 SF3B2 CLN3 HNRNPD GANAB DSG2 IFIT5 AP3B2 CKAP5 UBAP2L PPIL2 G3BP1 PRP4K TCOF1 PWP1 SCRIB RBM39 PDCD11 ZMYM3 HDAC1 EXOSC2 SRSF6 SQLE MLEC FKBP8 NACA SRSF5 CTBP1 SNX1 TRIM25 GPR50 TRIM28 SLBP SMC1A SNW1 LAGE3 TRIP12 USP10 PABPC4 MOGS RCN2 BOP1 GNL2 SQSTM1 BYSL FHL1 EIF2B1

Column: 41419_2024_6978_MOESM4_ESM.pdf-34-SRSF9
Genes (55): SLC25A11 KHDRBS1 GOLGA2 KDSR ILF2 RPL6 VAC14 AIMP2 ASPH RPL18 NUP160 FPGS RBBP4 CKAP4 FMR1 HNRNPA0 PPP3CA TOP2B SRSF1 CPSF1 EIF2B5 ACACA TRIM26 EWSR1 COASY PRDX1 C1QBP DHX9 SMARCB1 IK CDC20 NOTCH2 DDX10 SRSF11 TRIM32 GRSF1 POLE LMAN2 KIF23 NCBP1 GTF3C1 PSMD2 RBPJ IFRD2 TARDBP CBX3 EXOSC9 NSUN2 ILF3 FLII GALNT2 STX5 MLLT11 AIMP1 RPL18A

Column: 41419_2024_6978_MOESM4_ESM.pdf-35-PFKP
Genes (53): CSNK2A1 MRPS34 SRSF2 MRPS9 RPL19 NOP14 PPP2R2A PPP2CA HDLBP MRPS35 U2AF1 SRSF3 SKP1 RPL38 PRKDC SLC25A3 CLTC EXOSC10 PURA MRPS25 EEF1A1 HNRNPU TUBB4B PRR3 YBX1 CYCS TUBA1B GTF2B MRPS22 SCN2A GTF2I RPL24 MRPS21 RACK1 RPP30 SLC7A5 ACTA1 PRAME MRPS5 SET MRPS6 CSNK2B MRPS15 CDK5 UBE2L3 DYNLL1 SRPK2 TFAM EIF5A RPL36A ERH CCT2 RAE1

Column: 41419_2024_6978_MOESM4_ESM.pdf-36-AP2B1
Genes (54): YWHAE RPL10A PSMC1 VBP1 RPL23 RPS24 SNRPE RPL30 B2M RPS7 RPL39 RPL23A SNRPD3 RPS29 POLR2L RPS13 RPS16 GNB2 PPIA DCAF7 TRA2B RPS4X RPS8 RPS23 PSMC6 RPL11 RPS26 RPS15 GRB2 RPS27A SNRPD1 UBA52 HNRNPK PPP1CB RPS28 RPL37 CNBP RPS25 RPL31 GNB1 RPL7A RPL32 FAU RPS6 WDR5 RPS11 PSMC5 RPL8 RPS14 RAN SNRPG RPS18 SNRPD2 RPS15A

Column: 41419_2024_6978_MOESM4_ESM.pdf-37-LYZ
Genes (55): GEMIN4 CSE1L HADHB NAP1L1 VCP RARS1 NUP107 ALDH18A1 RPS3A RRP1 ADAR ATP1B3 ATP5ME RPS20 CDC42 SEC61B PSMD4 AFDN ACTB RAB10 RAB14 COPS2 TMEM33 UBE2G2 SEC61G SEC61A1 MYL6 MARS1 ARF3 S100A10 PEX3 SNU13 SEC13 RPL15 RPL37A DSTN RAB5B ACTR2 UBE2D3 PSME3 TMEM258 EIF4A1 MAZ MTPN ATP6V0D1 UBE2M SYNJ2BP EIF6 PRKAG1 RPL27 HNRNPH2 NPEPPS PRPS1 ATP5MF RPL26

Column: 41419_2024_6978_MOESM4_ESM.pdf-38-SEC24C
Genes (55): IDH3G CARS1 CPT1A AARS1 EIF2B2 PLK1 HK2 FXR2 LIG3 PSMB3 AP2S1 PSEN2 MRPL12 CTCF PSMB2 HNRNPM IDH3A GALK1 RAB5C SSR4 DGKE CAPZA1 SERPINH1 MSH6 COPA KPNA1 SUCLG1 EMD RBM25 COPB1 POLR2H EFNB2 HNRNPA3 CCT4 PSMD7 RIDA SLC16A1 PCYT1A FXR1 GMPS CCT8 KPNA2 ALDH3A2 SRP9 HCFC1 SMARCA4 NUP153 HNRNPF IRAK1 SLC5A3 DAP3 SLC25A1 DNA2 RPL14 ACLY

Column: 41419_2024_6978_MOESM4_ESM.pdf-39-TUFM
Genes (55): CRKL VDAC2 RPS27 EIF2S3 PSMC4 RPS10 RANGAP1 MAP2K3 USP5 RFC3 LRPPRC ACADSB PRRC2A CCT3 RPL28 QARS1 IQGAP1 RPL34 PI4KA NAMPT SLC1A3 RFC5 CSK GARS1 RPL29 BAG6 RPL27A RPS9 SSR1 PTDSS1 GCLM RPL35 TMPO FASN GPD2 HADHA MTOR CAPZB PSMD8 NCAPD3 PRKCI MAGEA1 ATP5PO STAT3 RPS5 CCT5 IARS1 STT3A MTREX NOP2 RPL5 CAPZA2 MSH2 RPL21 MATR3

Column: 41419_2024_6978_MOESM4_ESM.pdf-40-ARL1
Genes (55): RPS19 GGCX RFC1 SERPINB1 SDHA FUS RFC4 SLC7A1 PPP2R1B RPL3 MCM7 HMOX2 CCT6A RPL4 HSPA9 KRT9 MCM4 RFC2 PPP2R1A PPP1CC ALDH1B1 DNAJA1 PSMC2 EIF4A3 NKTR SERPINB6 FEN1 POLR2B CDC27 PRDX2 MCM5 RPL9 ATP5F1C DEK ATP6V1A PHB1 RPL13A RBMX HNRNPH1 MAT2A TAGLN2 RPL22 RRM2 KRT2 PFN2 DDOST SRP14 BSG COPB2 TTK CPOX KDELR2 CTNNB1 FDFT1 IGHMBP2

Column: 41419_2024_6978_MOESM4_ESM.pdf-41-PDIA3
Genes (55): PSMA4 FBL PRDX3 COX5A RPL12 NF1 CFL1 FLNA PTBP1 ATP5F1D RRM1 GSTM3 ATP5PB U2AF2 CAD LMNB1 SFPQ ATP5F1A PPIB UQCRC2 CANX DDX6 CSNK2A2 SRM VDAC1 ACAT1 RPL13 RPS12 GART ABCD3 CERS1 MCM3 YWHAQ PSMA5 ACP1 POLR2A PAICS POLD1 CDK11B HNRNPA2B1 FECH UBA1 RPL10 COMT DNAJB1 SDHB EEF1G NME2 PSMB1 TKT YY1 PCMT1 MAPK1 RPS3 MAP4

Column: 41419_2024_6978_MOESM4_ESM.pdf-42-EIF2AK2
Genes (55): SNRPB MTHFD1 JUP RPL7 ATP5PF PKM MIF UBTF IMPDH2 POLR2C HNRNPL KRT10 PFKL GYS1 ETFA ARF4 TOP2A NUCLEOLIN DSP RPL35A XRCC6 CTPS1 RPS2 TOP1 PSMC3 NME1 MTHFD2 EEF2 RPL17 PTPN1 DDX5 HSPA8 PABPC1 SON H1-2 SLC2A1 GJA1 CCNB1 TCP1 UMPS PCNA ERCC2 TMEM11 ACADM PLS3 SLC25A4 PPP3CB XRCC5 SLC25A6 ATP2A2 UBL4A IGF2R DARS1 PDHB RNH1

Column: 41419_2024_6978_MOESM4_ESM.pdf-43-ACP2
Genes (51): HSPA5 TXN RPN2 EIF4E TUBB4A ATP1A1 SNRPC PTPRF TP53 RO60 VIM EPRS1 RPLP0 SNRNP70 RPSA CYC1 GNAI3 RPS17 HNRNPC RPN1 SLC3A2 KRT1 SNRPA1 SLC25A5 RPLP2 GLA GAPDH HSP90AA1 ATP5F1B PRKAR1A ACAA1 TUBB MRPL3 HSPD1 HNRNPA1 SRPRA NPM1 H1-0 HSP90AB1 ASNS HLA-C CDK1 TK1 JUN CNP CBS ANXA2 RPLP1 PARP1 HMGB1 LDHB

Column: 41419_2024_6978_MOESM4_ESM.pdf-44-OAT
Genes (55): SBF1 APOB MT-ATP6 ERLIN2 SEC24A TTC4 ACSL3 RTN3 SGPL1 ADGRL2 TFRC ZRANB2 GSR FARS2 CIAO1 MAP4K4 HMGCR SLIT2 CPD SMC2 MT-ATP8 LTN1 STAU1 TXNDC12 CDS2 ALB BAG2 IPO7 AP2A1 AHSA1 SRP72 PGM3 HPRT1 FADS2 AIFM1 UFL1 CLPTM1 NDUFA10 MT-CO1 USP19 LUC7L3 LYPLA2 MT-CO2 CSTB PRPF6 ATP5MG UBR5 ACTL6A ECD ZFPL1 RSL1D1 TOMM70 RAF1 POP4 ELP1

Column: 41419_2024_6978_MOESM4_ESM.pdf-45-ATP5PD
Genes (55): NUP155 ERAL1 ACSL4 CTNND1 EED UTP20 CAND2 PIAS1 DNAJA2 EIF4E2 KPNA6 MRPS14 CPNE3 RPP40 NPM3 ICMT DKC1 ABCB7 SNRNP200 CDC123 ARL6IP5 PPP6R2 ERLIN1 PSMD10 NDUFS3 PRKRA MYCBP2 RANBP6 DNAJB6 BANF1 PSIP1 BCAS2 KDM1A NDUFS2 PRPF40A URB1 TIMM17B CDC45 SLC25A12 SF3B1 SMNDC1 ATP6AP2 RNGTT OPA1 PRMT3 SMARCA5 CSDE1 DPM1 MPDU1 SYNCRIP SEC22B EIF5B MAN1A2 NDUFS7 ANKRD17

Column: 41419_2024_6978_MOESM4_ESM.pdf-46-IDH3B
Genes (55): MYO1B SLC25A17 XPOT IPO8 ZW10 HNRNPDL PGRMC2 BUB3 NVL AURKA TIMM44 BTAF1 PHGDH EEF1E1 SGTA SCAMP2 SURF4 PFAS SART1 B4GAT1 PSMD3 TTI1 PRC1 DENR PLRG1 GNPAT PPM1G NKRF EIF3D PFDN6 MSI1 TIMM23 SPTLC1 GPAA1 MAGEB2 ZNF207 XPO1 HAT1 SEC16A NUDT21 SYNGR1 UQCRQ DHX15 MRPS12 PJA2 RBFOX2 SCO2 SPTLC2 TM9SF1 HNRNPR ANKRD28 RAB29 OGT U2SURP LANCL1

Column: 41419_2024_6978_MOESM4_ESM.pdf-47-GEMIN2
Genes (54): CFAP20 PRMT5 DDX39A EI24 RTL8C GTPBP1 BCKDK MYO5A ESYT2 PUS1 PGRMC1 PSMD9 SDCBP COXFA4 NOC2L KPNA4 UTP18 CDIPT NDUFS8 LOC102724023 SCD EXOC5 PSMD12 IPO5 RRP15 DDX49 CNOT1 RBM7 MARF1 POLRMT RIMOC1 PSMD14 TRRAP PPP6C SCAMP3 KIF2A MTCH2 KPNA3 IGF2BP3 TNPO2 NOP56 UBIAD1 RTCA NUB1 GTPBP10 PSMD11 HAX1 SLC33A1 AGPS DDX3X PES1 HACL2 IRS4 COPE

Column: 41419_2024_6978_MOESM4_ESM.pdf-48-MRPL11
Genes (55): TRMT6 NCKAP1 MRTO4 TSR3 QPCTL CDK12 GSTK1 ELOVL2 SDAD1 PLXNA1 LAMTOR3 CAPN11 ANAPC7 LAMTOR2 ZNHIT6 OCIAD1 GPATCH8 RRP7A SMC3 AATF NCKIPSD MRM2 MTPAP COA3 RALY MRPL22 AURKAIP1 TUBGCP4 ZMYM2 DUS2 VDAC3 RBMX2 ANAPC5 STK26 MRPS18A GPATCH2 BAG5 EIF2AK3 HMGXB4 SF3B6 ZNF281 KIDINS220 NUFIP1 NXF1 MYEF2 DAXX ZNF346 PAK1IP1 POLR3E STX18 DDX56 COG6 HECTD1 MRPS33 CGGBP1

Column: 41419_2024_6978_MOESM4_ESM.pdf-49-TMEM30A
Genes (53): IMP3 TIMMDC1 XYLT2 DYNLRB1 PHAX ADNP JMJD4 PCDH9 RAB3GAP2 UTP3 C17orf75 ZNF277 SINHCAF RRAGC SLX9 ISG20L2 ATG3 ELP3 DMAP1 SACM1L MRPL40 EIF4ENIF1 CPVL ACAD9 WDR55 CENPM JPH1 POLR1E BRD9 LSG1 TDRD3 DDX28 MRPS30 YY1AP1 PNO1 IFT46 OSTC ANLN MRPL18 METTL17 WDR41 LMBRD1 SENP3 CAAP1 MRGBP MRPL46 FIRRM ANKZF1 STAU2 NSUN3 DNAJC25 ZWILCH CIAO2A

Column: 41419_2024_6978_MOESM4_ESM.pdf-50-REXO4
Genes (54): STRBP WDR12 TMEM147 LLPH HELZ2 TMEM209 AP1M1 MRPL45 NDUFAF3 MSTO1 UTP14A SRCIN1 RMDN3 TP53RK NIFK MRPL13 PURB MAGED4 ATAD5 UHRF1 DUSP9 EIF2A CDC6 SORT1 NOL10 MTG1 TRIM56 DERL2 NUSAP1 SRRT NSD3 ZNF668 DCAF5 TMEM109 DNAJC30 GTPBP2 AGPAT1 TUBGCP2 RIOK1 PRR14 YIPF3 HYCC1 SFXN2 PIK3R4 HIGD2A IFT27 RBM4B B3GALT6 DDA1 CDK5RAP3 ZNF48 RPP25 YTHDC1 MBOAT7

Column: 41419_2024_6978_MOESM4_ESM.pdf-51-RBM17
Genes (54): SCFD2 YIPF6 TM9SF4 CDS1 SYNE2 POP5 CANT1 CDKN2AIP ZCRB1 DEPDC1B RPL3L SGK3 MRPL38 DDRGK1 AURKB DCAKD RSPRY1 NOC3L EMG1 PRR11 WDR48 LEO1 PTPMT1 ENGASE ANP32B KCTD12 ZDHHC12 C12orf43 TTC17 R3HDM4 NELFB CELF1 BBX ZC2HC1A PHF10 WDR36 PPIL4 DNAJB14 SREK1 TRMT61A HM13 MTBP EXOSC8 VPS33A NAT14 SLC35B2 MRPL24 PBXIP1 PDLIM5 MRPL48 SCFD1 UTP15 ABHD3 SIRT1

Column: 41419_2024_6978_MOESM4_ESM.pdf-52-CCDC150
Genes (55): FRAS1 DSEL CFAP46 GUF1 SLC35F2 ANKRD13A NAA40 MMGT1 SUGP2 PTRH1 RLIG1 FGFRL1 ORMDL3 RNF10 MICU2 MCAT ANKLE2 GATD1 RBFA NIBAN3 ERI1 SRRM1 ZC3H8 CHD1L THOC6 ZC3H7A RBM23 PNMA8A ZGPAT EMC1 LRRC8A POC1A ASCC1 LRRC47 TRPT1 SMC5 PDCD7 UXS1 ARL10 DHX40 HPS6 HJURP B3GALNT2 TADA2B SETX SPATS2 DCXR C5orf15 CLASP1 CHST14 COMTD1 OTUD6B PHC2 MAVS VKORC1L1

Column: 41419_2024_6978_MOESM4_ESM.pdf-53-ERMP1
Genes (55): RPUSD3 ASTE1 MRPL2 FAM199X LETMD1 PLEKHO1 HECTD3 MZT2B CTR9 LRRC8E BLTP3A LPCAT2 WDR59 BTN2A1 DCAF8 ITPRIPL1 TMED8 TUT7 HABP4 ZCCHC8 LARP7 CEP78 PIGG ANKRD54 EXOSC6 ZNF791 MOXD1 ICE2 ANGEL2 RPS27L CERS6 AMMECR1 ZNF574 H2AZ2 WDR74 SYDE1 SRCAP GXYLT1 MARK2 VARS2 BZW1 MTARC1 RMP64 PKN3 NAA35 TBC1D10B YIF1B CYFIP1 LYPLAL1 DNAJC21 DYM UNC50 TAF2 FOCAD MRM1

Column: 41419_2024_6978_MOESM4_ESM.pdf-54-INF2
Genes (54): NME3 MRPL28 C1D KNOP1 TBL3 EIF3A ARHGAP1 LARS2 MFGE8 PLOD1 FRG1 EXT1 MAD2L1 CUL7 GALNT1 AAMP DHX8 SHPRH KRR1 PPP2R5C NFX1 LRRC14 PRPSAP1 CAMK2D GTF2H2 SURF2 BMS1 URB2 PON2 CUL4B CDC37 CDC16 PRDX4 TRIP4 YWHAH TRAP1 UGT8 CEBPZ ZNHIT3 ZKSCAN8 HSPA14 ESPL1 CAMK1 SFSWAP PUM3 TTLL12 CIRBP EBP STK4 CHD3 SUZ12 EIF4A2 EZH2 TERF2

Column: 41419_2024_6978_MOESM4_ESM.pdf-55-OTUD4
Genes (55): COIL MTHFR RBM5 PEX19 LIMS1 CSNK1D CDK9 MARCKSL1 TMED10 SNRPF RDX BLM SMIM11 RANBP1 LSM3 SARS1 PXN MRPS11 RAP1A MKI67 RHOG HELZ POLE2 MAP1B ATP5MJ GSK3B RPS21 NTHL1 MRPS10 CDK17 STX17 TRPC1 LCN2 RBMS1 ADSL ABCE1 PRIM2 CSNK1A1 VAMP7 PPP1CA RBM34 RBM3 MRPL19 TYK2 NCBP2 YWHAG EIF3E RAB9A GNAI1 NSF METAP2 RAC3 CAMLG SERPINB8 LACTB

Column: 41419_2024_6978_MOESM4_ESM.pdf-56-PSMB5
Genes (55): PARN EIF2S1 PRKAR2A AHCY PSMA1 JAK1 NSD2 MT-ND1 HMOX1 EIF4B PRKACB YEATS4 BTF3 TUBG1 YBX3 DMD ALDH2 LDHA SLU7 EEF1B2 HLA-B CAPNS1 MARK3 COX7A2 ENPP1 POLR1A FLT1 SNRPA NSA2 MT-ND2 ACTN1 CYB5R3 HBE1 GLDC DNMT1 ZBTB11 ERBB2 LAMP2 APEX1 EIF2S2 SSB GSPT1 NFKB1 VTN P4HB HSPB1 YES1 ZNF24 PRKCSH APRT POR TARS1 TOP3B CD2BP2 COX4I1

Column: 41419_2024_6978_MOESM4_ESM.pdf-57-ATG7
Genes (55): AKAP8 LRCH4 FADS1 LYPLA1 PRORP AHCYL1 DNAJC13 CLPX LAMTOR5 DUSP11 ORC5 FARP2 NUP42 PRPF3 AGPAT2 RRP8 MRPL33 EXOC3 CDC40 NRDC ZFC3H1 DHX16 LSM1 GTPBP6 NEMF ZC3H11A TRIM37 POLR1G NARS1 POP7 MID1 ERN1 ERI3 HMMR BUB1B WFS1 IPO13 SCAF4 RNMT CNOT3 POLR1C GCAT HEXIM1 CCNT1 KDELR3 RECQL4 KIN RRP9 OBSL1 LCMT2 SYNGR2 AP2A2 RER1 PEX1 ORC4

Column: 41419_2024_6978_MOESM4_ESM.pdf-58-SLC27A2
Genes (16): SMCHD1 EIF3CL CDC7 SNAP23 TRDMT1 AP3D1 NDUFAB1 NBAS TRAFD1 CIT RIOK3 TPP1 EIF3F IFRD1 POLR3A POM121C
